Gene lists read by software from the paper's tables and supplementary files (Rummagene). Names were converted to human gene symbols, whatever the organism studied; row order is not kept.

Genes (1399): AAAS, AACS, ABCA2, ABCA3, ABCA7, ABCD4, ABCF3, ABHD10, ABHD12, ABHD17C, ABHD2, ABHD8, ABR, ABT1, ACAA1, ACAD9, ACAP3, ACAT2, ACBD5, ACSBG1, ACSL3, ACTN1, ACTN4, ACTR10, ACTR3, ACTR5, ADAMTS10, ADAP1, ADAR, ADCY9, ADD1, ADGRA3, ADGRB1, ADGRB3, ADH5, ADIPOR2, ADNP, ADORA1, ADPGK, AFF1, AFG3L2, AGAP2, AGL, AGPAT2, AGPAT5, AGRN, AGTRAP, AHCYL2, AIRIM, AK1, AK4, AKIP1, AKIRIN2, AKT2, ALDH5A1, AMER2, AMPD2, ANGEL1, ANK2, ANK3, ANKFY1, ANKH, ANKLE2, ANKRD17, ANKRD46, ANKRD54, ANKS1A, ANO8, AP1G1, AP2B1, AP2M1, AP3B2, AP3D1, AP3M2, APBA1, APBA2, APBB3, APEH, APEX1, APH1A, APH1B, APOE, ARF3, ARFGAP2, ARHGAP22, ARHGAP23, ARHGAP32, ARHGAP33, ARHGAP5, ARHGEF11, ARHGEF12, ARHGEF25, ARHGEF4, ARHGEF7, ARL1, ARL10, ARL2, ARL6IP1, ARL6IP5, ARLN, ARNT, ASB1, ASCL1, ASTN1, ATCAY, ATG101, ATG9A, ATL1, ATP11A, ATP13A2, ATP1A2, ATP1A3, ATP2B2, ATP5F1C, ATP5MC3, ATP6V1E1, ATP9A, ATRN, ATRNL1, ATXN7L3, AXIN1, AZIN1, B3GALT1, BAD, BAG3, BBS7, BCKDK, BCL9, BDP1, BLOC1S4, BMPR2, BRAT1, BRD1, BRD3, BRD3OS, BRMS1, BSCL2, BSDC1, BSN, BTBD10, BTBD2, C12orf76, C18orf21, C19orf12, C1QL1, C1QL3, C6orf89, CACFD1, CACNA1G, CACNA2D1, CACNB1, CACNB4, CACTIN, CACYBP, CADM2, CADM3, CALCOCO1, CALM1, CALM3, CAMK1D, CAMK2A, CAMK2D, CAMK2G, CAMKV, CANX, CAP2, CAPN1, CAPN15, CAPN2, CAPRIN2, CARNS1, CASP3, CBARP, CBL, CBX1, CBX7, CC2D1A, CCAR2, CCDC107, CCDC124, CCDC28A, CCDC6, CCDC85C, CCDC90B, CCDC92, CCND3, CCPG1, CCSAP, CCT6A, CCT7, CD47, CD83, CDC25B, CDC34, CDC42BPB, CDC50A, CDH4, CDK5R1, CDR2L, CDS1, CDV3, CEBPZ, CELF1, CELF2, CELF5, CELSR2, CEMIP2, CEND1, CEP170B, CFDP1, CGGBP1, CHD2, CHD5, CHD6, CHERP, CHFR, CHGA, CHID1, CHKA, CHN1, CHP1, CHPF2, CHRM3, CHRNA4, CHRNB1, CIC, CIITA, CINP, CIRBP, CITED2, CKB, CLASP2, CLCN3, CLCN6, CLDN5, CLIC4, CLIP2, CLIP3, CLPTM1, CLPTM1L, CLSTN3, CLTA, CLTB, CLU, CMAS, CMTM6, CMTR1, CNIH3, CNNM1, CNP, CNPY3, CNR1, CNST, CNTNAP1, COBL, COL9A2, COLGALT1, COMMD5, COMMD7, COPA, COPE, COPS7A, COQ3, COQ8B, CORO1A, CORO2B, COTL1, COX20, CPNE6, CPSF6, CRBN, CREG1, CRK, CRKL, CRMP1, CRTAC1, CRTC1, CRTC2, CRY2, CSDE1, CSMD1, CSPG4, CSRNP1, CTNNA2, CTNNBIP1, CTNND1, CTNND2, CTSD, CUL2, CUL5, CUX1, CYB5B, CYFIP2, CYTH1, CYTH3, DAG1, DAZAP2, DBN1, DCAF10, DCAF4, DCLK1, DCP2, DCTN5, DDN, DDRGK1, DDX17, DDX23, DEAF1, DEGS1, DELE1, DENND5A, DERL1, DGLUCY, DGUOK, DHDDS, DIABLO, DIP2C, DIRAS2, DISP2, DIXDC1, DLG1, DLG4, DLST, DMAC1, DMWD, DNAAF9, DNAJA1, DNAJA3, DNAJB1, DNAJC18, DNAJC5, DNM1, DNM3, DOC2A, DOCK3, DOCK9, DOHH, DPP9, DRC5, DST, DTNB, DTX1, DUSP26, DUSP3, DVL3, DYNC1H1, DZIP3, E4F1, EAF1, EAPP, ECE1, ECHS1, EEF1A2, EEF1D, EEF2, EFHD2, EFNA3, EFR3B, EFS, EHD1, EID2, EIF3G, EIF4ENIF1, EIF5A, ELAVL1, ELL2, ELOA, ELOVL2, ELOVL4, ELP1, ELP2, EMC3, EMC8, EME2, EML1, ENO2, EPB41L1, EPN2, ERAL1, ERBIN, ESS2, ETS2, EVI2A, EVI5L, EXD2, EXOC1, EXOC7, EXOSC10, EXTL1, EXTL3, EZH1, FADS2, FAM120A, FAM131A, FAM161B, FAM168A, FAM174B, FAM174C, FAM181B, FAM219A, FAM53B, FAM78B, FBRSL1, FBXL16, FBXO16, FBXO2, FBXO34, FBXO41, FBXO44, FBXO7, FBXW5, FCHO1, FDFT1, FGFR3, FHIT, FKBP10, FKBP1A, FKBP1B, FKBP8, FLII, FLOT2, FMN2, FMNL2, FNDC10, FNDC4, FOSL2, FOXP4, FSD1, FSTL3, FSTL4, FTO, FXYD7, GAB2, GABARAPL1, GABRB2, GABRB3, GAD1, GAD2, GALNT17, GAP43, GAPDH, GAREM2, GARS1, GART, GAS7, GATAD2B, GBA2, GDE1, GDPD5, GET4, GFOD1, GGA2, GHITM, GIGYF1, GIGYF2, GIT1, GLO1, GLS, GLT8D1, GMPPB, GMPR, GNA11, GNAO1, GNG2, GNPAT, GNPDA1, GNPTG, GOLGA2, GOLGA3, GOLGA7, GOSR1, GOT1, GP1BB, GPATCH8, GPD2, GPI, GPM6A, GPN2, GPR107, GPR37L1, GRAMD1B, GRID1, GRIN1, GRINA, GRK3, GRK6, GSK3B, GSPT1, GSTO1, GTF2A2, GTF3C5, GUCD1, GUCY1B1, GYG1, GZF1, H1-0, HACD3, HADHA, HCFC1R1, HCN2, HDAC3, HDGFL2, HDLBP, HEATR1, HECTD3, HEPN1, HERC2, HGS, HIBADH, HIF1AN, HINT3, HIPK2, HMG20A, HMGB1, HMGCS1, HMOX2, HNRNPA3, HNRNPAB, HNRNPD, HNRNPF, HNRNPH3, HNRNPM, HNRNPU, HRAS, HS3ST2, HS3ST4, HS6ST3, HSD17B4, HSP90AA1, HSP90B1, HSPA13, HSPA8, HSPA9, HSPBP1, HSPH1, HTR2A, HTT, HYOU1, ICA1, IFNAR1, IFNGR2, IFT140, IFT80, ILRUN, IMP3, IMP4, INA, INKA2, INPPL1, INTS11, INTS3, IP6K1, IPO13, IPO5, IRF2BP1, IRF2BP2, ISOC2, ISYNA1, ITGA3, ITGA7, ITGB5, ITPK1, ITPR1, JAG2, JAM3, JDP2, JKAMP, JMJD8, JOSD1, KALRN, KANK3, KANSL2, KARS1, KATNB1, KCNA1, KCNB1, KCNC1, KCNC3, KCND2, KCND3, KCNH1, KCNH2, KCNH3, KCNIP4, KCNJ11, KCNJ4, KCNK3, KCNQ5, KCTD12, KCTD13, KCTD2, KCTD20, KHDRBS3, KHSRP, KIAA1549L, KIAA1614, KIF1A, KIF1C, KIF3C, KIF5A, KIF5B, KIFAP3, KIFBP, KITLG, KLC2, KLF3, KLF9, KLHDC9, KPNA1, KPNA2, KTN1, KXD1, LAMTOR4, LAPTM5, LARGE1, LBR, LENG8, LHFPL4, LMBRD2, LMO4, LMTK2, LNPEP, LNX1, LONRF2, LRCH4, LRP1, LRP4, LRRC59, LRRFIP1, LRRN2, LSAMP, LTAP1, LUC7L, LZTR1, LZTS1, LZTS2, LZTS3, MAGEF1, MAML1, MAN1B1, MAN2A2, MANBAL, MAP1A, MAP1LC3A, MAP2, MAP2K1, MAP2K2, MAP3K10, MAP3K11, MAP3K9, MAP7, MAP7D1, MAPK1, MAPK8IP2, MAPK8IP3, MAPKAPK2, MAPKAPK3, MAPRE2, MAPRE3, MARCHF6, MARK4, MAT2A, MAU2, MAX, MBD3, MCM3AP, MCM7, MCRS1, MDH2, ME1, MEAF6, MED13L, MED29, MEF2A, MEF2C, MEF2D, MEGF10, MEGF9, METTL3, MFSD6, MGAT1, MGAT3, MGAT5, MGAT5B, MIA3, MIB1, MIB2, MICAL2, MICAL3, MICU2, MIDN, MIER1, MIIP, MIMS2, MKNK2, MKRN1, MLC1, MLXIPL, MOB4, MON2, MPC1, MPC2, MPDU1, MPHOSPH10, MPPED1, MRAS, MRGBP, MRPL12, MRPL22, MRPL4, MRPL52, MRPS14, MRPS2, MRPS25, MRPS26, MRPS34, MRPS6, MRTFA, MTA1, MTA3, MTCH1, MTHFD1, MTMR2, MTRFR, MTSS1, MTUS2, MTX3, MUS81, MYBBP1A, MYH9, MYL12B, MYO10, MYO18A, MYO5A, MYO9A, MYT1L, MZF1, N4BP2L2, NAA38, NAA50, NACA, NACAD, NADK2, NALF1, NAPA, NAPB, NARS1, NCAPH2, NCBP2AS2, NCS1, NDFIP1, NDRG4, NDST1, NDUFA8, NDUFB7, NDUFS4, NDUFS7, NDUFS8, NDUFV2, NECAB3, NEFL, NEK4, NELFA, NEO1, NEURL4, NF1, NFAT5, NFATC2IP, NFATC4, NFE2L1, NFIC, NFKBIA, NFYB, NGEF, NGRN, NHERF1, NIF3L1, NISCH, NKTR, NLGN2, NME3, NMNAT2, NMT1, NOAZFP, NOC2L, NOP9, NOTCH2, NOTCH3, NOVA2, NPAS2, NPTX1, NPY, NR3C1, NRCAM, NRXN1, NRXN2, NSD3, NSF, NUCB1, NUDCD3, OLFM1, OLIG1, OPCML, OPTN, OSBPL7, OXR1, PAFAH1B1, PAK1, PALLD, PANX2, PAPOLA, PBXIP1, PCBD1, PCDH1, PCED1A, PCMT1, PCSK2, PCYOX1L, PDCD6, PDE1B, PDE2A, PDIA3, PDZD2, PELI3, PELP1, PEMT, PER3, PGAP4, PGM2L1, PGP, PHACTR1, PHAF1, PHAX, PHF10, PHF5A, PHLDB1, PHYHIP, PI4K2A, PI4KA, PID1, PIGF, PIK3CB, PIP4K2B, PIP5K1C, PITHD1, PITPNA, PITPNM2, PJA2, PKD1, PKN1, PLA2G15, PLCL2, PLD2, PLEKHA1, PLEKHM3, PLK2, PLPPR2, PLXNA1, PLXNB1, PMPCA, PNKD, PNMA1, PNPO, POLDIP3, POLR1D, POLR2C, POLR3F, PON2, POU3F3, POU6F1, PPAN, PPFIA2, PPFIA3, PPFIA4, PPHLN1, PPM1G, PPM1H, PPME1, PPP1R12B, PPP1R12C, PPP1R16B, PPP1R2, PPP1R37, PPP2CA, PPP2R5A, PPP2R5C, PPP3CA, PPP3R1, PPP6R3, PPT1, PPTC7, PRC1, PRCC, PRCP, PRDM2, PRDX3, PRICKLE1, PRKAA2, PRKAR1A, PRKAR2B, PRKCE, PRKCG, PRKCSH, PRPF19, PRPF8, PRPSAP1, PRR36, PRR5, PRRT2, PRUNE2, PSD, PSEN2, PSIP1, PSMA4, PSMA7, PSMB4, PSMB6, PSMB7, PSMD14, PSMD3, PSMD4, PSMD9, PSMG2, PTOV1, PTPA, PTPN18, PTPN23, PTPN4, PTPN5, PTPRA, PTPRF, PTPRK, PTPRS, PTPRU, PTTG1IP, PUM1, PUM2, PXDC1, QSOX1, R3HDM2, RAB10, RAB11FIP3, RAB11FIP5, RAB15, RAB22A, RAB30, RAB35, RAB3A, RAB4A, RAB4B, RAB5A, RAB5B, RAB5C, RAB6B, RABEPK, RABGGTA, RABL3, RABL6, RAD23B, RAI1, RALYL, RANGAP1, RAP1GAP, RAPGEF1, RAPGEF2, RASL11B, RAVER1, RBFOX1, RBFOX3, RBM18, RBM25, RC3H2, REEP2, REEP5, REPIN1, RERE, RETREG2, RETSAT, REV3L, RFTN1, RFXANK, RGS6, RGS7BP, RHBDD3, RHNO1, RHOA, RHOB, RHOT1, RIC8A, RIDA, RILPL1, RIMBP2, RIMS3, RIMS4, RIN1, RIPOR2, RMND5A, RMND5B, RND1, RNF112, RNF114, RNF115, RNF123, RNF13, RNF166, RNF187, RNF220, RNF8, RNFT2, RNMT, RNPEPL1, ROCK2, ROM1, RORA, RORB, RPH3A, RPL15, RPL37, RPN1, RPS16, RPS17, RPS5, RSF1, RSL1D1, RSRC2, RSRP1, RTCB, RTN4RL1, RUBCN, RUFY1, RUFY3, RUNDC3A, RUVBL1, RUVBL2, RYBP, S1PR1, SACM1L, SAP30L, SARNP, SASH1, SATB1, SBK1, SCAF1, SCAMP3, SCAMP5, SCAPER, SCD5, SCN2B, SCN3B, SCN8A, SCNN1D, SCPEP1, SCRIB, SCRN1, SCRT1, SDC2, SEC13, SEC14L2, SEC23A, SEC61A1, SEC61A2, SEH1L, SEL1L, SELENOF, SELENON, SEMA6B, SEMA7A, SEPTIN3, SEPTIN4, SERINC1, SERP1, SERTM1, SESN3, SETD1A, SETD5, SEZ6L2, SF3B1, SFSWAP, SH2B1, SH3BGR, SH3BGRL3, SH3BP5L, SH3GL2, SH3GLB1, SHANK1, SHANK3, SHARPIN, SIDT2, SIK3, SIPA1L2, SIRT5, SKI, SKIL, SLAIN1, SLC15A4, SLC17A7, SLC18B1, SLC1A2, SLC1A3, SLC22A17, SLC22A23, SLC23A2, SLC25A10, SLC25A36, SLC25A38, SLC25A42, SLC25A46, SLC29A2, SLC2A6, SLC30A3, SLC35B2, SLC35E1, SLC38A1, SLC39A14, SLC3A1, SLC43A2, SLC44A2, SLC5A6, SLC60A1, SLC6A1, SLC6A17, SLC7A14, SLC8A1, SLC8B1, SLMAP, SMAD5, SMARCA2, SMARCA4, SMG1, SMG7, SMIM13, SMIM29, SMIM7, SMOX, SMPD1, SMURF1, SNAP25, SNAP91, SNAPIN, SND1, SNN, SNPH, SNRNP200, SNRNP70, SNRPA, SNX1, SNX11, SNX15, SON, SORBS2, SOWAHA, SOX9, SPATA2, SPIN1, SPIRE1, SPMIP6, SPOCK2, SPPL2B, SPPL3, SPRED2, SPRY4, SPTAN1, SPTBN2, SRGAP2, SRP54, SRP9, SRRM2, SRRM4, SRRT, SRSF5, SRSF9, SSBP2, SSBP3, SSNA1, SSRP1, SSTR3, ST3GAL3, ST6GAL1, STAC2, STARD7, STAU1, STEAP2, STIM1, STRADA, STRN4, STT3A, STX1A, STX1B, STX8, STXBP3, STXBP5L, SUDS3, SUMO3, SUPT5H, SUPT6H, SURF4, SV2A, SV2B, SYBU, SYNE2, SYNJ1, SYNPO2, SYT1, SYT11, SYT13, SZRD1, TACC1, TADA3, TAF13, TAFA1, TAFA5, TAGLN3, TANGO2, TAOK2, TARBP1, TASOR, TATDN3, TAX1BP1, TBC1D10A, TBC1D10B, TBC1D13, TBC1D22A, TBC1D24, TBC1D5, TBKBP1, TBL1XR1, TCF25, TEF, TENM2, TENT4A, TF, TFEB, TFG, TFRC, TGFBRAP1, TGOLN2, THAP4, THRB, THY1, TICAM1, TIMMDC1, TIPRL, TLCD3B, TLE5, TLK1, TLN1, TLN2, TM2D2, TMBIM6, TMED10, TMEM106C, TMEM127, TMEM129, TMEM130, TMEM151A, TMEM151B, TMEM161A, TMEM186, TMEM200C, TMEM222, TMEM229B, TMEM245, TMEM38A, TMEM59L, TMEM63B, TMEM63C, TMEM91, TMEM94, TMEM9B, TMF1, TMOD2, TMPO, TNFSF12, TNR, TNRC18, TNRC6A, TOB1, TOM1, TOMM20, TOMM22, TOMM40, TOR1A, TOX, TP53BP1, TP53I11, TPCN1, TPM3, TPMT, TRAK2, TRANK1, TRAPPC6B, TRIM2, TRIM3, TRIM41, TRIM44, TRIM9, TRIP12, TSC22D1, TSC22D4, TSLIG3A, TSPAN3, TSPYL1, TSPYL4, TSPYL5, TSR1, TTC19, TTC7B, TTC9C, TTI1, TTYH1, TUBB3, TWF2, TYK2, U2AF2, UBAC1, UBE2K, UBE2O, UBE2QL1, UBE2V1, UBE3C, UBOX5, UBR3, UBTF, UBXN7, UHMK1, ULK1, UNC13A, UNC50, UNC5A, UQCC2, UQCR11, USF1, USP16, USP20, USP22, USP46, USP5, UTRN, UVRAG, VCF1, VCP, VKORC1L1, VPS26B, VPS37A, VSIR, VTI1B, WASHC4, WDFY1, WDR19, WDR26, WDR45B, WDR48, WDR82, WDR91, WIPI2, WNK1, WNK2, WRAP73, WSB2, XYLT1, XYLT2, YARS1, YDJC, YIF1A, YIF1B, YTHDF1, YWHAB, YWHAG, YWHAH, ZBED11, ZBTB4, ZBTB47, ZC3H3, ZCCHC2, ZDHHC22, ZDHHC5, ZER1, ZFAND3, ZFAND5, ZFTRAF1, ZFYVE19, ZHX2, ZMIZ1, ZNF263, ZNF280D, ZNF337, ZNF358, ZNF365, ZNF385A, ZNF414, ZNF506, ZNF524, ZNF652, ZNF664, ZNF7, ZNF853, ZNRD2, ZSWIM9, ZYG11B
Column: 41467_2020_20087_MOESM11_ESM.xlsx-Supplementary_Data_8B-MohammadiVg_BRNCTXB
Caption: S-LDSC. We determined that the non-coding annotations retained the bulk of the overall signals (**8**)  Supplementary Dataset 8

Genes (1397): ABAT, ABCA2, ABCA3, ABCB1, ABCF2, ABHD12, ABHD17C, ABHD4, ABL1, ABLIM1, ABLIM2, ABR, ACAA1, ACBD5, ACD, ACIN1, ACLY, ACP1, ACSL1, ACSL3, ACTG1, ACTR1B, ACTR2, ACTR3, ACYP1, ADAMTS1, ADAR, ADARB1, ADCY5, ADCYAP1R1, ADD1, ADGRB1, ADGRB2, ADGRB3, ADGRG1, ADIPOR2, AFG3L2, AGAP1, AGAP2, AGGF1, AGPAT4, AGPAT5, AHNAK, AHSA1, AKT2, ALCAM, ALDH5A1, ALKBH5, AMD1, AMIGO1, AMOTL2, AMPD2, AMPH, AMZ2, ANGEL1, ANK2, ANKFY1, ANKLE2, ANKRD40, ANKS1A, ANKS3, ANKZF1, ANO8, ANXA6, AOPEP, AP1S1, AP2B1, AP2M1, AP2S1, AP3D1, AP3M1, APBA1, APBB3, APEX1, APOLD1, APPL1, AQP4, ARAP1, ARC, AREL1, ARF3, ARFGAP2, ARHGAP12, ARHGAP23, ARHGAP5, ARHGEF10L, ARHGEF11, ARHGEF25, ARHGEF3, ARL1, ARMH3, ARNT2, ARPC5, ASCC1, ASCC2, ASPSCR1, ATCAY, ATF5, ATG101, ATG13, ATG9A, ATL1, ATP10A, ATP13A2, ATP1A2, ATP1A3, ATP1B2, ATP5F1C, ATP5IF1, ATP5MC3, ATP5MJ, ATP5PO, ATP6V1E1, ATP8B2, ATRN, ATXN7L3, AXIN2, B3GAT1, BACE1, BAD, BAG3, BCAR1, BCKDK, BCL2L2, BCL6, BET1L, BHLHE40, BIN1, BLMH, BNIP3L, BOD1, BRAT1, BRD1, BRI3BP, BRINP2, BRMS1, BRSK2, BSCL2, BSDC1, BSG, BSN, BTBD1, BTBD10, BTBD2, BTRC, C12orf43, C14orf119, C18orf21, C2CD4C, CACNA2D3, CACNG8, CACYBP, CADM1, CADM3, CALCOCO1, CALM1, CALM3, CAMK1, CAMK1D, CAMK2A, CAMKV, CAMSAP1, CAMTA2, CANX, CAP2, CAPN15, CAPN2, CAPN3, CAPN5, CAPS, CARNS1, CARS2, CASP9, CBX1, CBX6, CBX7, CC2D1A, CCAR2, CCDC107, CCDC124, CCDC184, CCDC32, CCDC88A, CCND1, CCND3, CCNH, CCP110, CCSAP, CCT6A, CD22, CD44, CD47, CD68, CDC27, CDC34, CDC42BPB, CDC42EP1, CDC42EP4, CDK5, CDK5R1, CDK9, CDKN1B, CDR2L, CEBPG, CELF1, CELF2, CELSR2, CEND1, CEP170B, CERS2, CERS4, CERS6, CFDP1, CGNL1, CHD5, CHMP1A, CHMP1B, CHMP2B, CHN1, CHP1, CHST10, CIAO3, CIC, CINP, CIPC, CIRBP, CIRSR, CIT, CKB, CLASP1, CLASP2, CLCN3, CLCN6, CLDN10, CLDN5, CLEC3B, CLIC4, CLIP1, CLIP2, CLIP4, CLTB, CLU, CMAS, CMC2, CMPK1, CMTM5, CMTM6, CNIH1, CNP, CNRIP1, CNTN2, COBL, COG8, COLQ, COMMD7, COMT, COPE, COPS3, COPS7A, COQ4, COQ8B, CORO2B, CORO6, CORT, COX4I1, COX7A2L, CPEB1, CPEB4, CPLX2, CPNE1, CPNE6, CPSF6, CREBL2, CREG1, CRK, CRMP1, CRY2, CRYL1, CSDE1, CSPG4, CSRP1, CTIF, CTNNA1, CTNNA2, CTNNBIP1, CTNND1, CTNND2, CTSD, CTU2, CUEDC1, CUX1, CWC27, CX3CL1, CXCR5, CYB5B, CYB5D2, CYBC1, CYFIP2, CYTH1, CYTH3, DACT3, DAD1, DAGLA, DAP, DAZAP2, DBN1, DBNDD2, DBNL, DCAF11, DCAF6, DDIT4, DDN, DDRGK1, DDX1, DDX17, DDX18, DDX24, DEAF1, DEGS1, DEK, DENND1A, DENND5A, DENND5B, DGCR8, DGLUCY, DHRS3, DHTKD1, DIPK1B, DIRAS2, DIXDC1, DLG2, DLGAP1, DLGAP4, DMAC1, DMPK, DMTN, DMWD, DNAJA1, DNAJA3, DNAJB1, DNAJC11, DNAJC30, DNAJC5, DNAJC6, DNAL1, DNM1, DNM3, DOC2A, DOCK4, DOCK9, DOHH, DOK6, DPP8, DPYSL2, DPYSL3, DRC5, DRG2, DROSHA, DST, DTNA, DTNB, DUSP3, DUSP8, DVL2, DYNC1H1, DYNLL2, DYRK1A, DZIP1, EAF1, EAPP, EBNA1BP2, ECE1, ECH1, ECHDC1, ECHS1, EDEM3, EEF1A2, EEF1D, EEF2, EFHD2, EFNB3, EGFL7, EGLN2, EIF2B5, EIF3G, EIF4A2, EIF4ENIF1, EIF5A, EIF5B, ELAVL1, ELFN2, ELL2, ELMO1, ELN, ELOA, EMC8, EML2, EMP1, ENC1, ENO2, ENPP2, ENSA, ENTPD4, ENTR1, EPB41L1, EPN2, ERAL1, ERCC2, ERMARD, ETFB, EVI5L, EXD2, EXOC1, EXOC6B, EXOC7, EXOSC7, EXTL1, EZH1, FA2H, FAAP100, FAIM2, FAM120A, FAM131A, FAM168A, FAM174C, FAM181B, FAM20B, FAM20C, FAM219A, FAM241B, FAM53B, FASN, FAT3, FAXDC2, FBRSL1, FBXL16, FBXO21, FBXO41, FBXO44, FBXO9, FBXW5, FCHO1, FCHO2, FDFT1, FGF1, FGF12, FGFR3, FIBCD1, FKBP10, FKBP1A, FKBP8, FNBP1, FNDC5, FNIP2, FOXK2, FRRS1L, FRS2, FSCN1, FSD1, FSTL3, FTO, FZD4, G3BP2, G6PC3, GABARAPL1, GABRA5, GABRB2, GABRB3, GAD1, GAK, GAPDH, GAREM2, GAS2L1, GATAD2A, GATD1, GDE1, GDF1, GGNBP2, GHITM, GID8, GIGYF2, GIPC1, GIT1, GKAP1, GLG1, GLRX3, GLS, GMPPB, GMPR, GNA11, GNA12, GNAI1, GNAO1, GNB5, GNG11, GNG12, GNG2, GOLGA2, GOLGB1, GOLIM4, GOLT1B, GOPC, GP1BB, GPATCH11, GPCPD1, GPM6A, GPR107, GPR37, GPRC5B, GPSM2, GRAMD1B, GRIA2, GRIN2B, GRINA, GRK6, GSTA4, GSTO1, GTF3C1, GTF3C5, GUCY1B1, H1-10, H2AZ2, H3-3B, HABP4, HACD2, HACL2, HAX1, HCFC1R1, HCN2, HDGFL2, HDLBP, HECTD1, HEPACAM, HEPN1, HERC3, HEXIM1, HEY1, HGS, HID1, HIGD1B, HIP1, HIPK2, HLF, HMG20B, HMGCS1, HNRNPA3, HNRNPAB, HNRNPC, HNRNPDL, HNRNPH3, HNRNPM, HNRNPU, HR, HSDL2, HSP90AA1, HSP90B1, HSPA2, HSPA8, HSPA9, HSPH1, HTT, HYOU1, IARS2, ICA1, ICAM5, ID3, IDH2, IDUA, IER2, IFFO1, IFI30, IGSF21, IGSF8, IL17D, IL34, IMP3, INA, INAFM1, INKA2, INPP1, INPP4A, INPP5B, INPP5K, INSYN1, INTS11, IP6K1, IP6K2, IQSEC1, IRF2BP1, IRF2BP2, IRF3, ISOC2, IST1, ITGB1, ITGB4, ITGB8, ITIH5, ITM2C, ITPK1, ITPKB, ITPKC, ITPRID2, JAM2, JAM3, JPH3, JUND, KATNAL1, KATNB1, KCNAB1, KCNB1, KCNF1, KCNH3, KCNMA1, KCNN1, KCNQ2, KCNQ3, KCTD13, KCTD2, KDM4B, KEAP1, KHDRBS3, KHSRP, KIAA0513, KIAA1191, KIAA1549L, KIAA1671, KIAA2013, KIF1A, KIF1C, KIF21B, KIF3C, KIF5A, KIF5B, KIFAP3, KLC1, KLC2, KLF13, KLF16, KLF9, KLHDC9, KLHL26, KLHL3, KLHL42, KPNA1, KTN1, L3MBTL2, LAMTOR4, LANCL1, LANCL2, LAPTM5, LASP1, LBH, LBR, LEMD2, LENG8, LGI3, LGMN, LHFPL4, LIME1, LIMS2, LLGL1, LMAN1, LMBRD2, LMF2, LMNA, LMTK1, LONRF2, LPCAT1, LRP1, LRP3, LRRC32, LRRC47, LRRC8A, LRRN2, LSM14A, LTAP1, LUC7L2, LZTS2, LZTS3, MACROD1, MAEA, MAFK, MAG, MAN1B1, MAN2A1, MAP1A, MAP2K2, MAP3K9, MAP7D1, MAP9, MAPK1, MAPK8IP2, MAPK8IP3, MAPKAP1, MAPRE2, MAPRE3, MARK2, MARK4, MAST2, MAST3, MAT2A, MATN2, MAX, MBD1, MBD3, MBP, MBTPS1, MCL1, MCM3AP, MCM7, MCRS1, MDGA1, ME3, MED10, MED11, MED22, MED24, MED29, MFN2, MGAT1, MGAT3, MGAT5, MGAT5B, MGLL, MIB1, MICAL3, MICU1, MICU3, MIDN, MINK1, MIS12, MKLN1, MKNK2, MKRN1, MLC1, MLF2, MLX, MLXIP, MMP17, MOB3B, MOBP, MPC1, MPDU1, MPHOSPH10, MPND, MPPED1, MPRIP, MRE11, MRFAP1, MRGBP, MRPL18, MRPL22, MRPL37, MRPL38, MRPL4, MRPS21, MRPS22, MRPS26, MRPS34, MRPS6, MRTFA, MSRB2, MT2A, MTCH1, MTCL2, MTMR10, MTNAP1, MXD4, MXI1, MYH10, MYH7B, MYO10, MYO5A, MYO6, MYO9B, MZF1, N4BP1, NACA, NACAD, NACC1, NACC2, NADK, NAPB, NARS1, NAT9, NCAM1, NCAPH2, NCBP2, NCEH1, NCKAP5L, NCS1, NDFIP1, NDRG2, NDRG4, NDUFA8, NDUFB1, NDUFB7, NDUFS7, NDUFS8, NEFL, NEK9, NELFB, NENF, NEURL1, NEURL1B, NFATC4, NFE2L1, NFIA, NFIC, NFIX, NGRN, NHERF1, NISCH, NLGN2, NOP58, NOP9, NOTCH1, NOTCH3, NOVA2, NPDC1, NPTX1, NR3C2, NR4A1, NRCAM, NRP1, NRP2, NRSN2, NRXN1, NSF, NTNG2, NTRK3, NUAK1, NUB1, NUBP2, NUCB1, NUCKS1, NUDC, NUDCD3, NUDT3, NUP188, NUP62, NUP93, NYAP1, OAT, OAZ1, OGDH, OGFOD1, OLIG1, OSBPL7, OSTF1, OXR1, PACS1, PAFAH1B2, PAK1, PALM, PAPSS1, PAQR6, PBXIP1, PCBD1, PCED1A, PCMT1, PDCD6, PDE1B, PDE2A, PDGFRB, PDK2, PEDS1, PELI3, PELP1, PER1, PER3, PEX19, PFKM, PGAM5, PGAP3, PGD, PGM1, PGM2L1, PGP, PHB1, PHC2, PHF2, PHLPP1, PHLPP2, PHRF1, PHYHIP, PI4K2A, PI4KA, PID1, PIGC, PIK3IP1, PIK3R1, PIK3R2, PIM3, PINK1, PIP4K2B, PIP5K1C, PITHD1, PITPNM3, PKD1, PKN1, PLA2G15, PLD3, PLEKHG3, PLEKHM2, PLK2, PLPPR2, PLXNA1, PLXNA4, PML, PMP2, PMVK, PNMA1, PNMA8B, PNN, PNPLA6, PODXL2, POLDIP3, POMGNT2, PON2, POR, PPA2, PPFIA3, PPFIA4, PPIG, PPM1A, PPM1E, PPM1F, PPM1G, PPP1R12B, PPP1R15A, PPP1R16B, PPP1R26, PPP2CA, PPP2R2C, PPP3CA, PPP3R1, PPP6R1, PPT1, PRDM2, PRDX6, PREPL, PRKAR1B, PRKAR2B, PRKCA, PRPF40A, PRPF6, PRR18, PRR36, PSAT1, PSEN1, PSIP1, PSMA4, PSMA7, PSMB4, PSMB6, PSMB7, PSMD3, PSMD4, PSME2, PSMG2, PTER, PTGDS, PTK2, PTK2B, PTOV1, PTPN12, PTPN5, PTPRA, PTPRB, PTPRS, PTTG1IP, PUM2, PURB, PXMP4, PXN, QKI, R3HDM2, RAB11FIP3, RAB2A, RAB3A, RAB3GAP1, RAB4B, RAB5A, RAB5B, RABAC1, RABGAP1, RABL6, RAD23B, RALGPS1, RAMP2, RANGAP1, RAP1A, RAPGEFL1, RASGEF1A, RASL12, RBFOX1, RBM26, RBM38, RBM5, RCAN1, RDH11, REC8, REEP2, RELL2, RERE, RETREG2, REV3L, RFNG, RFTN1, RHBDD2, RHOA, RHOB, RHOU, RIMS4, RIN1, RIOK3, RNASEH2C, RNF126, RNF13, RNF130, RNF157, RNF187, RNF220, RNF8, RNH1, RNPEPL1, RPH3A, RPL15, RPRD1A, RPRD2, RPS12, RPS16, RPS17, RPS5, RRAS, RTEL1, RTF1, RTL6, RTN4RL1, RTP5, RUNDC3A, RXRA, RYBP, S100PBP, SAMD4A, SAP30L, SART3, SCAF1, SCAMP4, SCAMP5, SCCPDH, SCD, SCN1A, SCPEP1, SCRN1, SCRT1, SDC2, SDC3, SEC13, SEC22C, SEC23IP, SEC61A1, SELENOK, SELENON, SELENOP, SELENOT, SEMA6A, SEMA6B, SEPTIN3, SEPTIN4, SEPTIN8, SERINC1, SERP1, SERPINB6, SERPINB9, SERPINE2, SETD1A, SEZ6L, SF3B1, SF3B3, SFSWAP, SFXN3, SGCB, SGPL1, SGSM2, SGTA, SH2B1, SH3BP5, SH3BP5L, SH3GLB1, SH3PXD2A, SHANK1, SHANK3, SHARPIN, SHC3, SHISA6, SHISA7, SIK3, SIN3B, SIPA1L3, SLAIN1, SLC12A2, SLC17A7, SLC1A2, SLC1A3, SLC23A2, SLC25A22, SLC25A44, SLC27A1, SLC2A1, SLC2A4RG, SLC35A4, SLC35B2, SLC35F6, SLC37A3, SLC38A1, SLC38A7, SLC39A1, SLC39A3, SLC39A6, SLC3A1, SLC45A1, SLC48A1, SLC4A3, SLC6A1, SLC6A17, SLC7A1, SLC9D1, SLCO4A1, SLF2, SMARCA4, SMG7, SMIM14, SMIM20, SMIM7, SMOX, SMPD3, SMU1, SMYD3, SNAP25, SNAP47, SNAPC2, SNAPC4, SNAPIN, SNN, SNPH, SNRNP200, SNRNP70, SNRPA, SNRPD3, SNX1, SNX30, SNX8, SORBS2, SORBS3, SOWAHA, SOX13, SOX8, SOX9, SPART, SPATA2, SPIRE1, SPOP, SPRED2, SPRING1, SPTAN1, SQSTM1, SREBF2, SRP14, SRPRA, SRRM2, SRRM4, SRSF3, SSBP3, SSNA1, ST8SIA5, STARD3, STARD3NL, STARD9, STAT3, STAU1, STAU2, STK25, STK32C, STRADA, STRN4, STX16, STX1A, STX1B, STXBP3, SULF2, SUMO3, SURF2, SV2A, SVOP, SYNJ2, SYNJ2BP, SYT1, SYT11, SYT17, SZT2, TAB2, TADA3, TAF10, TANGO2, TAOK2, TARBP1, TAX1BP1, TBC1D10B, TBC1D17, TBC1D20, TBC1D5, TBL3, TCTA, TECPR1, TECPR2, TEF, TEX261, TEX264, TF, TFCP2, TFEB, TGOLN2, THAP4, THEMIS2, THY1, TIAM1, TIMM10B, TIMM17A, TIPE1, TJP1, TKT, TLCD3B, TLE1, TLE5, TM9SF4, TMBIM1, TMCC2, TMED10, TMEM121B, TMEM130, TMEM131, TMEM147, TMEM151A, TMEM151B, TMEM161A, TMEM167A, TMEM184B, TMEM198, TMEM222, TMEM245, TMEM254, TMEM43, TMEM59L, TMEM94, TMEM9B, TMOD2, TMUB1, TMUB2, TNFRSF1B, TNFSF12, TNIP1, TNRC18, TNRC6A, TOB1, TOLLIP, TOM1, TOM1L2, TOMM40, TOX4, TP53I11, TPCN1, TPM3, TRAF3, TRAM1, TRAPPC6B, TREH, TRIL, TRIM2, TRIM22, TRIM3, TRIM41, TRIM44, TRIM56, TRIP6, TRMT61A, TRPM2, TRPT1, TSC22D1, TSC22D4, TSPAN13, TSPAN3, TSPOAP1, TSPYL1, TSPYL4, TTC7B, TTL, TTYH1, TTYH3, TUBB3, TUBB4A, TUBG2, TWF2, TXNDC15, TXNRD2, TYK2, TYRO3, U2AF2, UBAC1, UBAP1, UBE2D4, UBE2H, UBE2J1, UBE2K, UBE2L6, UBE2QL1, UBE3B, UBE3C, UBFD1, UBN1, UBR4, UBXN4, UHMK1, UNC13A, UNC5A, UNC5B, UQCC2, UQCR11, USO1, USP10, USP5, UVRAG, VAMP2, VAMP3, VAMP4, VAMP5, VCAN, VCP, VEGFA, VHL, VOPP1, VPS11, VPS26B, VPS26C, VSIR, VTI1B, WASL, WDR1, WDR45B, WDR48, WDR59, WDR82, WNK2, WRNIP1, WSB2, WWC1, WWTR1, XAB2, XRCC6, XYLT1, XYLT2, YDJC, YPEL2, YRDC, YWHAB, YWHAG, YWHAH, ZBTB35, ZBTB4, ZBTB47, ZC3H11A, ZC3H3, ZC3H7B, ZCCHC24, ZCRB1, ZDHHC5, ZDHHC7, ZER1, ZFAND5, ZFP36L2, ZFP90, ZFPM1, ZFR, ZFTRAF1, ZFYVE19, ZMIZ1, ZNF316, ZNF358, ZNF429, ZNF598, ZNF664, ZNF84, ZNF862, ZNF875, ZSCAN18, ZYX
Column: 41467_2020_20087_MOESM11_ESM.xlsx-Supplementary_Data_8B-MohammadiVg_BRNHPP
Caption: S-LDSC. We determined that the non-coding annotations retained the bulk of the overall signals (**8**)  Supplementary Dataset 8

Paper: PMC7721881 (part 64 of 81)
